Paper: PMC3058106
Gene lists read by software from the paper's tables and supplementary files (Rummagene). Names were converted to human gene symbols, whatever the organism studied; row order is not kept.

Column: 1471-2407-11-93.nxml--Symbol
Caption: data from 1p, 1q, 6q, 11p, 11q and 12p (regions of genomic difference) identified 2**5**  Details of genes with differential copy number and expression between K-Ras mutant and wild-type tumoursRGS2NCAM1CD55PTGS2/COX-2ECM1EXTL2HIST2H2BEH2AACHEK1GPX7RWDD2AHSF2BLR1MIZFKPNA5LMO4MUTYHREV3LEPHB2DGKZTSPYL4DBTFOXO3PPP2R1BPTPRK
Genes (24): RGS2, HINFP, CXCR5, H2BC21, EPHB2, HSF2, MUTYH, KPNA5, CHEK1, PPP2R1B, EXTL2, DBT, GPX7, LMO4, REV3L, CD55, ECM1, FOXO3, TSPYL4, NCAM1, RWDD2A, PTPRK, H2AC1, DGKZ
